Paper: PMC8740451
Gene lists read by software from the paper's tables and supplementary files (Rummagene). Names were converted to human gene symbols, whatever the organism studied; row order is not kept.

Column: 13046_2021_2216_MOESM1_ESM.doc-3-INPP5F
Caption: derived from Oncomine database showed that INPP5F is commonly upregulated in HCC tissues (Fig. **1**)  Additional file 1
Genes (9): SLC2A1, ASPH, GAPDH, HES1, INPP5F, SLC2A3, HK2, HEY1, HIF1A
